Paper: PMC9886283 (part 29 of 238)
Gene lists read by software from the paper's tables and supplementary files (Rummagene). Names were converted to human gene symbols, whatever the organism studied; row order is not kept.

Column: Table1.XLSX-target_module_up_symbol-Unnamed_204
Caption: Click here for additional data file
Genes (2432): AAGAB AARSD1 AASDHPPT ABCA1 ABCB1 ABCC5 ABCC8 ABCD1 ABCD2 ABCE1 ABCF2 ABCF3 ABHD10 ABHD4 ABHD5 ABHD6 ABHD8 ABTB2 ACAA1 ACAD8 ACAP2 ACAT1 ACBD4 ACKR4 ACLY ACOT11 ACP2 ACSL5 ACSL6 ACSM5 ACTL6B ACTN1 ACTN2 ACTN3 ACVRL1 ACYP1 ADA2 ADAM11 ADAM30 ADAMTS1 ADAMTS3 ADAR ADARB1 ADAT1 ADCY7 ADCY8 ADGRB2 ADGRB3 ADGRE5 ADGRL1 ADGRL3 ADGRL4 ADIPOR1 ADK ADM2 ADNP ADO ADORA2B ADPRH ADPRM ADRA2A ADRB2 ADRM1 ADTRP AEN AFAP1 AFF1 AFG2B AFG3L2 AGBL5 AGL AGR2 AHCY AHDC1 AIDA AIRIM AK2 AK5 AKAP10 AKAP13 AKAP7 AKR1C1 ALDH1A3 ALDH5A1 ALG5 AMD1 ANAPC13 ANAPC15 ANAPC5 ANGPT2 ANGPTL4 ANKH ANKMY1 ANKRD10 ANKRD12 ANKRD46 ANKRD6 ANKS1A ANO10 ANP32A ANP32B ANTKMT ANXA3 ANXA5 ANXA7 AOC3 AP2M1 AP2S1 APBB2 APBB3 APC2 APEX2 APH1B APLP1 APLP2 APOBEC2 APOE APOL2 APOL3 APPBP2 APPL1 APRT APTX AQP5 AQR ARAP2 ARF1 ARFGAP2 ARFGEF2 ARFIP1 ARFIP2 ARHGAP11A ARHGAP15 ARHGAP35 ARHGAP5 ARHGEF10L ARHGEF16 ARHGEF2 ARHGEF40 ARHGEF7 ARID5B ARIH1 ARL1 ARL15 ARL2 ARL4C ARL6IP1 ARL6IP4 ARL6IP5 ARMC7 ARMCX4 ARMCX5 ARPC1A ARPC3 ARPC5 ARSA ARSJ ASB1 ASB6 ASB8 ASB9 ASCC2 ASCC3 ASGR1 ASNS ASNSD1 ASPH ASPHD1 ASPN ASTN2 ATF1 ATF5 ATF7IP ATG101 ATG13 ATG2A ATG2B ATG3 ATG5 ATMIN ATN1 ATP13A2 ATP13A3 ATP1A1 ATP1B1 ATP1B2 ATP2B1 ATP5F1A ATP5F1B ATP5F1D ATP5MC1 ATP5MC2 ATP5MF ATP5MJ ATP6AP1 ATP6V0D1 ATP6V0E2 ATP6V1B2 ATP6V1E1 ATP6V1G1 ATP8A2 ATP8B4 ATPAF2 ATRNL1 ATXN10 AXIN1 B2M B3GAT3 B4GALNT1 B4GALT2 B4GALT4 B4GAT1 B9D2 BAG2 BAG6 BAIAP2 BAMBI BANF1 BAZ1A BBOX1 BBS9 BBX BCAS2 BCL11B BCL2L2 BEST1 BET1 BEX4 BHLHE40 BICDL1 BIN3 BIRC2 BIRC5 BLVRB BMAL2 BMP4 BMPR2 BNC2 BNIP3L BORA BPGM BPHL BRAF BRAP BRCA1 BRD8 BRF2 BRINP1 BRIX1 BRPF1 BRSK2 BRWD1 BSDC1 BSN BST2 BTBD1 BTBD2 BTBD8 BTG2 BTN2A2 BUB1 BUB1B BUB3 BUD31 BYSL BZW1 BZW2 C11orf58 C19orf53 C1GALT1C1 C1R C1RL C1orf159 C1orf21 C2CD3 C5 CA4 CAAP1 CAB39 CACFD1 CACNA1C CACNA1G CACNA1I CACNB1 CACNG3 CAD CADM1 CALCOCO1 CALCOCO2 CALCRL CALD1 CALHM2 CALM3 CALML3 CALML4 CALY CAMK1G CAMKV CAMSAP2 CAPG CAPN11 CAPN3 CAPN6 CAPZA2 CAPZB CARD8 CARD9 CASC3 CASP2 CASQ1 CASS4 CAT CAVIN2 CBFA2T2 CBFB CBLB CBLN1 CBR3 CBR4 CBS CCDC121 CCDC134 CCDC186 CCDC59 CCDC68 CCDC88C CCDC91 CCDC92 CCL13 CCL19 CCL2 CCL20 CCL23 CCNA1 CCNB2 CCND2 CCNF CCNG1 CCNG2 CCNI CCP110 CCR2 CCR4 CCR7 CCT4 CCT6A CCT6B CD14 CD151 CD160 CD19 CD1C CD28 CD2BP2 CD52 CD59 CD79A CD81 CD9 CD93 CDC14A CDC34 CDCA3 CDH1 CDH10 CDH22 CDH9 CDIP1 CDK1 CDK19 CDK2 CDK2AP1 CDK3 CDK6 CDKL1 CDKL2 CDKL3 CDKN2B CDKN2D CDKN3 CDR2 CDS2 CDT1 CEBPD CEBPZ CELSR2 CEND1 CENPA CENPF CENPU CEP112 CEP164 CEP68 CEP70 CERK CES1 CFAP410 CFAP46 CFAP74 CFLAR CGGBP1 CGREF1 CHAC1 CHD1 CHD3 CHD8 CHEK2 CHFR CHM CHMP6 CHMP7 CHP2 CHPF2 CHRNB1 CHST12 CHST2 CHSY1 CIAO3 CIC CIDEC CILK1 CILP CKAP5 CKMT2 CKS2 CLASP1 CLCA2 CLCA4 CLCN2 CLCN5 CLDN1 CLDND1 CLEC10A CLEC16A CLEC2B CLIC2 CLIC4 CLN8 CLP1 CLPTM1 CLTB CMPK1 CMTM6 CNDP2 CNIH1 CNKSR2 CNNM2 CNOT1 CNOT7 CNOT9 CNPY2 CNR2 CNTN2 CNTNAP1 COA4 COA7 COASY COBL COL13A1 COL15A1 COL4A3 COL4A4 COL5A3 COL9A2 COL9A3 COLQ COMMD4 COPA COPB2 COPS5 COQ2 COQ6 CORO1B COX6C COX7A2L COX7B CP CPED1 CPNE6 CPQ CPVL CRB1 CREBZF CREG1 CRELD1 CRELD2 CRHR1 CRIP1 CRLF1 CRTAP CRY2 CRYBG3 CRYZL1 CSE1L CSF2RA CSGALNACT1 CSGALNACT2 CSK CSNK1E CSNK1G1 CSRNP3 CST3 CST7 CSTA CSTB CTBP1 CTC1 CTH CTNNA2 CTNNAL1 CTNND2 CTNS CTRL CUL3 CWH43 CX3CL1 CXCL10 CXCL2 CXCL3 CXCL5 CXCL6 CXCL8 CXCR4 CYB5R2 CYFIP2 CYLD CYP2D6 CYP4F11 CYP4F12 CYP7B1 CYREN DAAM1 DAAM2 DAD1 DAG1 DAGLA DAP DAXX DBF4 DBN1 DCAF1 DCAF15 DCAF16 DCAF4 DCHS1 DCK DCLK2 DCLRE1B DCPS DCTD DCTN6 DCUN1D1 DCUN1D2 DDB2 DDIT3 DDN DDX39A DEK DELE1 DENND1A DENND2D DET1 DFFA DFFB DGKA DGKQ DHCR24 DHDDS DHRS1 DHX16 DHX30 DHX32 DIMT1 DIP2C DKC1 DKK3 DLD DLG3 DLG4 DMAC2L DNAAF1 DNAAF2 DNAH6 DNAI4 DNAJA2 DNAJC1 DNAJC11 DNAJC12 DNAJC17 DNAJC2 DNAJC22 DNAJC28 DNAJC3 DNAJC6 DNAL4 DNM1 DNM3 DOK5 DOLK DOLPP1 DONSON DPAGT1 DPEP1 DPF2 DPP3 DPP4 DPP6 DPY19L1 DR1 DRC9 DRICH1 DSC3 DSCC1 DSG2 DSTYK DUOX1 DVL1 DYNC2LI1 DYNLRB1 DYRK1A DYRK2 DYRK3 DZIP3 E2F2 E2F6 EAPP EBAG9 ECD ECHS1 ECI1 ECI2 ECM1 ECPAS ECT2 EDEM1 EDNRA EEF1AKMT3 EEIG1 EFCAB11 EFCAB14 EFHD1 EFHD2 EFS EGF EGR4 EHF EHMT2 EIF2AK3 EIF2B1 EIF2B2 EIF2S3 EIF3D EIF3I EIF4A2 EIF4A3 EIF4EBP1 EIF4G3 EIF5A2 ELAC2 ELAVL4 ELF1 ELF5 ELK3 ELOC ELOVL6 EMC7 EMC8 EML3 ENAH ENOX2 ENPEP ENTPD1 ENTPD4 EPB41L2 EPCAM EPHA1 EPHA3 EPPK1 EPRS1 ERC2 ERLIN2 ERO1A ERP29 ERP44 ESD ESM1 ESPL1 ESYT1 ETFB ETV4 ETV7 EVL EXOC7 EXOSC4 EXOSC5 EXOSC7 EXOSC8 EXOSC9 EYA2 EZH2 F2RL1 FABP7 FADS2 FAF2 FAH FAM110D FAM111A FAM149A FAM163A FAM171A1 FAM216A FAM50A FANCI FBXL12 FBXL14 FBXL15 FBXO7 FBXW11 FCN1 FERRY3 FES FFAR3 FGD6 FGF12 FGF14 FGFBP1 FGFR2 FGL2 FH FHL1 FHL2 FIBP FKBP11 FKBP15 FKBP1B FKBP9 FKTN FLT1 FLT4 FMNL1 FMO2 FMO5 FOXF2 FOXO4 FPGS FPR3 FRG1 FRMD4A FRMPD1 FRMPD4 FRS3 FRY FSD1 FTL FTSJ1 FURIN FUS FUT1 FXR1 FXYD3 FYCO1 FZD2 FZD3 FZD4 FZD6 G0S2 GAA GAB2 GABBR1 GABRA3 GABRA4 GAD2 GADD45B GAGE1 GALC GALE GALNT11 GALT GAMT GAN GANAB GAR1 GARRE1 GAS2L1 GAS6 GATA2 GATA3 GATAD1 GCA GCC2 GCK GCLC GDAP1 GDAP2 GDF10 GDPD5 GEMIN2 GFAP GFOD1 GFPT1 GFUS GINS3 GIPC2 GJA5 GLI2 GLI3 GLRB GLRX2 GLT8D2 GMDS GMIP GMPR GMPR2 GNA13 GNA15 GNAI1 GNAI2 GNB5 GNG13 GNL3L GNLY GOLGA4 GOLGA7 GOLGB1 GOLIM4 GOLT1B GOSR2 GOT1 GPALPP1 GPATCH1 GPATCH8 GPBP1L1 GPD1L GPN3 GPNMB GPR137 GPR137B GPR153 GPR157 GPR176 GPR22 GPR39 GPR63 GPT GPX1 GREB1 GREB1L GRHL2 GRIA1 GRIA4 GRIK1 GRIK2 GRIN1 GRIN2C GRK4 GRK5 GRM1 GRM3 GRM5 GRTP1 GSPT1 GSS GSTK1 GSTP1 GSTZ1 GTF2H5 GTF3A GTF3C5 GTPBP8 GUCY1A1 GUF1 GYG1 GYS2 H2AC18 H2AC8 H2AZ2 H2BC11 H2BC12 H2BC21 HAAO HABP4 HACD2 HAGH HAPLN1 HAPLN2 HAX1 HBB HCFC1 HDAC1 HDAC2 HDAC5 HDAC6 HDAC9 HDLBP HECA HECTD3 HERC1 HERC6 HIC1 HIC2 HIF1AN HIGD1B HINFP HIVEP2 HJURP HLA-B HLA-DQB1 HLA-F HLTF HMGA2 HMGCR HMGN2 HMGN3 HMOX1 HNRNPA0 HNRNPA2B1 HNRNPAB HNRNPD HNRNPF HNRNPR HNRNPUL1 HOMER3 HOXA2 HOXA7 HOXB2 HOXC13 HOXC5 HOXC6 HP1BP3 HPCAL4 HPS5 HPSE HS2ST1 HSBP1 HSD17B14 HSD17B4 HSP90B1 HSPA12A HSPA13 HSPA14 HSPB3 HSPB8 HSPBAP1 HSPE1 HSPG2 HSPH1 HTATIP2 HTR1E HTR2A HYAL4 HYOU1 IARS1 IARS2 IBTK ICAM1 ICAM5 ICMT ICOSLG ID2 ID4 IDH3A IDS IDUA IFIH1 IFITM2 IFITM3 IFRD2 IFT140 IFT22 IFT27 IFT38 IGF2BP2 IGSF1 IGSF9B IKBKB IKBKE IKZF1 IKZF2 IKZF3 IKZF5 IL10 IL10RA IL13RA1 IL1B IL1R1 IL23A IL24 IL36R IL7R ILF2 IMPA2 IMPDH1 IMPDH2 INA INAVA INHBB INPP1 INPP5K INSIG1 INSM1 INSR INTS14 INTS6 INVS IP6K1 IPO5 IPO7 IPO9 IQCE IQSEC2 IQSEC3 IRAK1 IRAK4 IRF9 IRX5 ISG20L2 ISOC2 IST1 ISYNA1 ITGA2 ITGA6 ITGAX ITGB6 ITPK1 ITPKA ITPKC ITPR3 ITSN2 IVL JADE2 JAK1 JAK2 JAK3 JAM3 JMJD6 JPH2 JPT1 JUN KALRN KANK2 KANSL1L KANSL2 KAT2A KATNA1 KATNIP KBTBD4 KCNA1 KCNAB3 KCNB1 KCNC4 KCND1 KCNH6 KCNJ4 KCNJ9 KCNK1 KCNMB2 KCTD12 KCTD15 KCTD2 KCTD20 KCTD5 KDELR2 KDM4B KDM5A KDR KDSR KEAP1 KERA KHDC4 KHDRBS1 KHDRBS2 KIAA0753 KIAA1549L KIDINS220 KIF14 KIF18B KIF2C KIF3B KIF5C KIRREL1 KIT KLF7 KLF8 KLF9 KLHDC3 KLHL18 KLHL20 KLHL21 KLHL24 KLHL26 KLHL27 KLHL9 KLRF1 KMT2B KNOP1 KPNA1 KPNB1 KRT10 KRT31 KYNU L2HGDH L3MBTL1 LAGE3 LAMC1 LAMC2 LAMTOR3 LAMTOR5 LANCL1 LANCL2 LARP1 LARP4 LARP7 LBP LCAT LCOR LDAF1 LDOC1 LEMD3 LEPR LGALS8 LGI1 LIG1 LIG4 LILRA3 LILRB1 LILRB2 LIMA1 LIMCH1 LIMK2 LIN7B LIPA LMBR1L LMNA LMNB2 LNPEP LOXL1 LOXL2 LPAR2 LPGAT1 LRBA LRIG2 LRP10 LRP12 LRP2 LRP2BP LRRC15 LRRC32 LRRC47 LRRN2 LRRTM4 LSM3 LSM4 LSM8 LST1 LTB LTF LUM LY6G6C LY9 LYN LYPD3 LZTFL1 MACROH2A1 MADD MAGEF1 MAL MALT1 MAN1A2 MAN1B1 MAN2A1 MANBA MANEA MAP2 MAP2K5 MAP3K11 MAP3K4 MAP3K7 MAP4 MAP7D1 MAP9 MAPK10 MAPK8 MAPK8IP2 MAPKAPK2 MAPKAPK5 MAPKBP1 MARK2 MAST1 MAST3 MAST4 MAT2B MAU2 MAZ MBD2 MBNL1 MBOAT2 MBTPS1 MCC MCFD2 MCM10 MCM5 MCOLN1 MCUR1 MDH2 MDM4 ME1 ME2 MED1 MED14 MED28 MEF2C MELK METTL2B METTL5 MGA MGAT2 MGAT3 MIA3 MICAL2 MICALL1 MID2 MILR1 MINDY1 MIS18A MKKS MKLN1 MKRN2 MKS1 MLANA MLH3 MLLT10 MLXIP MMACHC MMP1 MMP19 MMP2 MMP24 MMRN2 MMUT MN1 MOCS1 MOG MOK MON1B MORC3 MORF4L2 MPHOSPH9 MPP1 MPPED1 MPPED2 MPRIP MRAS MRGBP MRPL11 MRPL16 MRPL18 MRPL20 MRPL23 MRPL24 MRPL3 MRPL33 MRPL34 MRPL40 MRPL57 MRPL58 MRPS11 MRPS22 MRPS31 MRPS33 MRPS34 MRPS35 MS4A1 MSMO1 MSRB2 MST1 MST1R MT3 MTA2 MTDH MTFR1 MTIF2 MTM1 MTMR11 MTMR14 MTMR2 MTMR6 MTREX MTSS2 MYBL1 MYBPH MYCBP2 MYCN MYF5 MYH14 MYL5 MYLK MYNN MYO16 MYO9A MZB1 NAA50 NAB2 NAGA NAGPA NALF2 NAMPT NAP1L2 NAPA NAT1 NBEA NBR1 NCAPG NCAPH2 NCBP1 NCK1 NCK2 NCKAP1 NCLN NCOA6 NCOR2 NCR3 NDOR1 NDP NDRG1 NDRG4 NDUFAF3 NDUFB1 NDUFB11 NDUFB3 NDUFB6 NDUFC1 NDUFS1 NECAB2 NECAP1 NEIL3 NEK11 NEK2 NEK3 NELFA NELFB NENF NET1 NETO2 NEU1 NEU3 NEURL1 NFATC4 NFE2L2 NFKB2 NFKBIE NFKBIL1 NFX1 NHLRC2 NHP2 NIBAN1 NID1 NIF3L1 NIPA2 NIPAL3 NIPSNAP1 NIPSNAP3B NIT2 NME4 NME7 NMRK1 NNAT NNT NOC2L NOD1 NOLC1 NONO NOP16 NOTCH1 NOTCH4 NOVA1 NOX4 NPC1 NPC2 NPHP4 NPIPB3 NPLOC4 NPR3 NPY NPY1R NQO1 NR1H2 NR2F6 NR3C1 NR4A1 NRAS NRDE2 NRXN3 NSMCE4A NT5DC2 NT5M NTAQ1 NTF3 NTRK2 NTSR2 NUAK1 NUBPL NUDT3 NUDT6 NUP160 NUP205 NUP37 NUP43 NUP62 NXF1 NXPH4 OAS2 OCEL1 OGA OGFR OGN OIP5 OLAH OLFML1 OLFML2A OPTN OR12D2 OR12D3 ORAI2 ORC1 ORC2 ORC3 ORM1 ORMDL2 OSBP2 OSBPL2 OSER1 OTUB2 OTUD4 OVOL1 OVOL2 OXA1L OXCT1 OXSM OXSR1 P2RX7 P3H1 P3H4 P4HA1 P4HA2 PA2G4 PACC1 PACS1 PACS2 PADI2 PAK6 PANK3 PANK4 PARD6A PARM1 PARP1 PARP11 PARVA PATZ1 PAX5 PBK PBXIP1 PC PCBD1 PCBP1 PCBP4 PCDH12 PCDH7 PCDHA9 PCDHB6 PCDHGC3 PCGF1 PCNX1 PCNX4 PCYT1A PDCD6IP PDE1A PDE1B PDE4A PDE5A PDE6B PDE6D PDE8B PDGFA PDGFB PDGFRA PDGFRB PDHA1 PDHX PDIA2 PDIA5 PDLIM4 PDLIM5 PDPR PDSS1 PDXK PDZD7 PDZD8 PEBP1 PEF1 PELI1 PEX11A PEX5 PFKL PHB1 PHF1 PHF2 PHF3 PHF7 PHGDH PHKB PHKG1 PHKG2 PHLDB1 PHYH PI4K2A PI4KA PI4KB PIAS2 PICALM PIGV PIK3C2B PIK3C2G PIK3C3 PIK3R4 PIK3R5 PINK1 PIP4K2B PISD PJA1 PKN2 PKNOX2 PKP4 PLA1A PLA2G15 PLA2G2A PLA2G4A PLA2G4C PLA2G7 PLCB3 PLCB4 PLCD1 PLCE1 PLCG1 PLCH2 PLD1 PLEK2 PLEKHF2 PLEKHH3 PLEKHJ1 PLEKHO1 PLIN2 PLOD2 PLPP1 PLPP2 PLS3 PLSCR1 PLSCR3 PLVAP PLXNB1 PLXNB2 PMEPA1 PMF1 PMP2 PMP22 PMPCA PMS1 PNMA1 PNMA8A PNPLA3 PNRC1 PODXL2 POLD3 POLDIP2 POLE2 POLH POLI POLL POLM POLR1C POLR1E POLR2D POLR2J POLR3F POM121 POP5 POSTN POU2F2 POU3F3 PPA1 PPA2 PPARD PPCS PPFIA2 PPIA PPIC PPIP5K1 PPM1H PPP1CA PPP1CC PPP1R13B PPP1R16B PPP1R37 PPP1R8 PPP2R1A PPP2R1B PPP2R3B PPP2R5B PPP3CA PPP4R1 PPP6C PPT1 PRAMEF10 PRDX1 PRDX2 PRKAR1B PRKCA PRKCH PRKCI PRKCQ PRKD1 PRKD3 PRKG1 PRKN PRKX PRMT1 PRMT2 PRMT5 PRNP PRPF4 PRPS1 PRR15L PRRC2B PRSS23 PRUNE1 PSAT1 PSEN1 PSG2 PSKH1 PSMA3 PSMA4 PSMB1 PSMB2 PSMB3 PSMB5 PSMB7 PSMB8 PSMB9 PSMD1 PSMD13 PSMD14 PSMD3 PSMD9 PSME2 PSMF1 PSMG1 PSMG2 PSORS1C2 PSPH PTAFR PTBP1 PTDSS1 PTER PTGES PTGES2 PTGFR PTGIR PTGS2 PTK2 PTK2B PTK7 PTP4A3 PTPN1 PTPN14 PTPN2 PTPN3 PTPRA PTPRC PTS PTTG1 PUS1 PVALB PWP2 PXMP2 PYGL PYGO1 QSER1 R3HCC1L RAB11FIP2 RAB1A RAB20 RAB21 RAB23 RAB4A RAB5C RAB5IF RAB6B RABEPK RABGAP1L RABIF RACGAP1 RAD1 RAD21 RAD51 RAE1 RALGPS2 RAMP2 RAN RANBP2 RAP1A RAP1GAP RAP2B RARA RARRES1 RARS1 RASA3 RASAL1 RASGRP2 RASSF1 RBBP4 RBBP6 RBCK1 RBM10 RBM14 RBM15B RBM26 RBM42 RBM5 RBM8A RBMS1 RBMX RBP4 RCHY1 RCN1 RCN2 RDH11 REEP4 REEP5 RELA RELB RER1 RETREG3 REV1 REXO2 RFC3 RFX3 RFX5 RGN RGS14 RGS16 RGS19 RGS20 RGS5 RGS7 RHBDF1 RHOA RHOBTB3 RHOH RIC3 RIGI RIMS1 RIMS2 RIOK2 RIOK3 RIPK1 RIPK2 RIPK4 RMC1 RMDN3 RNASE6 RNASEH2A RNASEL RNF10 RNF103 RNF122 RNF123 RNF125 RNF144A RNF146 RNF19A RNF2 RNF25 RNF4 RNF7 RNGTT RNPEPL1 RNPS1 RO60 ROBO1 ROBO3 ROCK1 ROCK2 RPA4 RPAP2 RPGR RPL13A RPL14 RPL15 RPL22 RPL27 RPL28 RPL29 RPL32 RPL35A RPL36 RPL36AL RPL39L RPL41 RPL6 RPL8 RPLP0 RPLP2 RPN2 RPP30 RPP38 RPS12 RPS15A RPS20 RPS24 RPS27 RPS29 RPS3A RPS6KA1 RPS6KB2 RPUSD2 RRAD RRAGD RREB1 RRM1 RRP1 RRP1B RRP8 RSF1 RSRC1 RSU1 RTF1 RTN1 RTRAF RUBCN RUFY1 RUFY3 RUNDC3A RUNX1 RUNX2 RUSC1 RUSC2 RUVBL1 RXYLT1 S100A11 S100A2 S100PBP S1PR1 S1PR5 SAC3D1 SACM1L SAFB SAMD4B SAMM50 SAR1A SARDH SAT1 SAV1 SBF1 SBNO2 SCAF8 SCAMP2 SCAMP5 SCARB1 SCCPDH SCD SCG3 SCLY SCN1B SCN2B SCN4A SCN8A SCP2 SCUBE2 SDHB SDHD SEC14L1 SEC23IP SEC31A SEC31B SEC61A1 SEC61A2 SECISBP2L SEH1L SEL1L SELL SELP SEMA4A SEMA5A SEPHS1 SERINC3 SERPINA1 SERPINA7 SERPINB2 SERPINB6 SERPINB8 SERPINE2 SERTAD2 SERTAD3 SESN1 SETD1B SF3B1 SF3B3 SF3B5 SFN SFPQ SGCB SH2D3A SH3BP5 SH3GL3 SHANK2 SHFL SHISAL1 SHLD2 SHMT2 SHOC2 SHROOM2 SIAH2 SIDT2 SIGLEC9 SIRT1 SIRT5 SKIC2 SLAMF1 SLC14A1 SLC15A2 SLC16A4 SLC16A6 SLC1A4 SLC22A17 SLC23A2 SLC25A1 SLC25A11 SLC25A12 SLC25A15 SLC25A22 SLC25A38 SLC25A46 SLC26A4 SLC27A2 SLC27A3 SLC27A5 SLC27A6 SLC28A3 SLC29A3 SLC2A3 SLC2A6 SLC35A3 SLC35B1 SLC35C1 SLC35H1 SLC36A1 SLC37A1 SLC37A4 SLC46A3 SLC49A3 SLC4A1AP SLC6A11 SLC6A8 SLC6A9 SLC7A11 SLC7A6 SLC8A1 SLC9A6 SLC9A8 SLFN12 SLIT3 SLITRK2 SLITRK3 SLK SMAD2 SMAD3 SMAD4 SMARCA4 SMARCB1 SMARCE1 SMC3 SMNDC1 SMO SMOX SMS SMU1 SNAP29 SNAPC1 SNAPC5 SNCB SNF8 SNRNP25 SNRNP27 SNRNP40 SNRPD1 SNRPD3 SNRPF SNRPN SNX11 SNX16 SNX27 SNX6 SOCS2 SOD1 SORBS1 SORCS3 SORD SORL1 SOS1 SOX13 SOX15 SOX18 SOX21 SPAG16 SPAG4 SPAG5 SPAG7 SPATA2 SPDL1 SPG21 SPOCK3 SPOP SPP1 SPR SPRR1B SPRY1 SPSB1 SPTB SPTBN4 SPTBN5 SQOR SRC SRCAP SRGAP3 SRP72 SRPRB SRRT SRSF10 SRSF3 SS18L2 SSB SSBP2 SSBP3 SSNA1 SSPN SSR1 SSR2 SSX7 ST3GAL5 STAG2 STAM2 STAMBP STAP2 STARD13 STARD5 STEAP1 STEAP3 STEAP4 STEEP1 STIL STIMATE STK16 STK38L STK4 STON1 STRADA STRN3 STX11 STX12 STX16 STXBP1 STXBP2 STXBP3 STXBP5L STYXL1 SUCLG2 SUGP1 SULT1A1 SULT4A1 SUMO3 SUPT5H SUPT7L SUSD4 SUV39H1 SUZ12 SV2B SVEP1 SYF2 SYK SYNGR2 SYNGR3 SYNPO SYP SYPL1 SZT2 TACC1 TACC3 TAF12 TAF1C TAF6L TAF9 TAGLN3 TAL1 TAOK3 TARS1 TAS2R16 TBC1D31 TBC1D5 TBCC TBK1 TBL2 TBP TBR1 TBX2 TBX5 TBXA2R TCAF1 TCEA1 TCERG1 TCF4 TCF7 TCFL5 TCIRG1 TCN1 TCOF1 TCP1 TCTA TCTN1 TCTN3 TDG TDP1 TDRKH TEFM TEK TEKT2 TERF2IP TERT TESC TEX10 TEX261 TEX30 TF TFAM TFAP2C TFDP1 TFEB TFG TGFBR2 THAP1 THAP10 THAP3 THAP4 THAP7 THBS1 THBS2 THEMIS2 THNSL2 THOC1 THOC2 THOC5 THUMPD2 TIMM13 TIMM22 TIMM23 TIMP2 TJAP1 TJP1 TLK1 TLR4 TMBIM1 TMC5 TMCC1 TMCO1 TMCO6 TMED10 TMEM109 TMEM126B TMEM127 TMEM177 TMEM208 TMEM214 TMEM230 TMEM242 TMEM259 TMEM35A TMEM53 TMEM59L TMEM9B TMLHE TMPRSS2 TMPRSS4 TMX4 TNFAIP2 TNFAIP3 TNFRSF10B TNFRSF10D TNFRSF17 TNFRSF21 TNFRSF25 TNFRSF4 TNFRSF9 TNFSF8 TNK2 TNNI3 TNNI3K TNNT3 TNPO3 TOB1 TOB2 TOP2A TOR1AIP1 TP53AIP1 TP63 TP73 TPO TPP2 TPPP3 TPST2 TPX2 TRAF2 TRAF6 TRAPPC3 TRAPPC4 TRIAP1 TRIB3 TRIM13 TRIM14 TRIM22 TRIM28 TRIM29 TRIM31 TRIM45 TRIM62 TRIM9 TRIO TRIP11 TRIP13 TRMT112 TRMT13 TRMT61A TRMU TRO TRPC4 TRPS1 TRPV4 TSC1 TSC2 TSC22D2 TSC22D3 TSEN2 TSEN34 TSGA10 TSHZ2 TSKS TSKU TSLIG3A TSNAXIP1 TSPAN13 TSPAN3 TSPAN6 TSPYL4 TTC23 TTC38 TTF1 TUBB TUBB2B TUBB3 TUBB6 TUSC2 TUSC3 TUT7 TXLNA TXN TXNRD1 U2AF1 U2AF2 UBAP2 UBAP2L UBE2C UBE2E1 UBE2L3 UBE2Q1 UBE2S UBE2V2 UBP1 UBQLN2 UBR4 UBR7 UCK2 UCN UCP3 UFM1 UGDH ULK1 ULK2 UMPS UNC119B UNC13A UNC5C UNG UPF3A UQCRC1 USP1 USP2 USP32 USP7 UTP11 UTP20 UTP25 UTP3 UTP6 UVRAG VAMP1 VAMP5 VANGL1 VAPA VAPB VAV3 VBP1 VDAC2 VILL VPS28 VPS33A VSIG10 VSTM4 VTN WARS2 WASF3 WASHC3 WDR1 WDR11 WDR13 WDR3 WDR37 WDR44 WDR46 WDR7 WDR70 WDR73 WDR82 WFS1 WIF1 WIPF2 WLS WNT5B WNT7A WRAP73 WSB1 WSCD1 XPO1 XPOT YARS1 YEATS4 YJU2B YKT6 YPEL1 YPEL5 YRDC YTHDF1 YTHDF2 ZBED1 ZBED2 ZBP1 ZBTB22 ZBTB33 ZBTB43 ZC2HC1A ZC2HC1C ZCCHC8 ZFHX2 ZFP69B ZFPL1 ZFPM2 ZFYVE26 ZMAT3 ZMPSTE24 ZMYM3 ZMYM4 ZMYND11 ZNF106 ZNF117 ZNF132 ZNF136 ZNF154 ZNF200 ZNF212 ZNF222 ZNF225 ZNF235 ZNF253 ZNF264 ZNF273 ZNF274 ZNF280B ZNF324 ZNF334 ZNF335 ZNF343 ZNF350 ZNF385D ZNF391 ZNF408 ZNF415 ZNF451 ZNF467 ZNF500 ZNF510 ZNF536 ZNF557 ZNF571 ZNF574 ZNF576 ZNF589 ZNF667 ZNF671 ZNF672 ZNF688 ZNF706 ZNF711 ZNF74 ZNF750 ZNF75D ZNF771 ZNF79 ZNF804A ZNF821 ZNF839 ZNHIT3 ZPR1 ZSCAN32 ZSCAN9 ZSWIM1 ZWILCH
